Paper: PMC6969878
Gene lists read by software from the paper's tables and supplementary files (Rummagene). Names were converted to human gene symbols, whatever the organism studied; row order is not kept.

Column: 13568_2020_Article_949.nxml--Gene_name
Caption: Saos-2 and U2OS cells were seeded (2.5 × **1**)  List of RT-PCR primers used in this studyPTHR1MMP-2MMP-9TIMP-1TIMP-2GAPDH
Genes (5): MMP2, TIMP1, MMP9, GAPDH, PTH1R
